Paper: PMC8233376 (part 2 of 2)
Gene lists read by software from the paper's tables and supplementary files (Rummagene). Names were converted to human gene symbols, whatever the organism studied; row order is not kept.

Column: 41467_2021_24243_MOESM9_ESM.xlsx-SCZ_and_BD_risk_genes-Unnamed_1
Caption: H-MAGMA maps by integrating Glu- and GABA-enhancers with NeuN+ Hi–C data, respectively (“Methods”), obtaining **7**  Supplementary Data 7
Genes (615): RPRD2, GLG1, ZBTB48, EMX1, TRANK1, BBX, MYOD1, FAM135B, LYAR, OSBPL7, IGSF9B, GNB4, DUSP10, SPR, PPP4R1, ATG13, STX16, LHFPL3, DNASE1L3, DCAF16, ANKRD36C, SEPTIN4, DNMT3A, PPIP5K1, TRIM47, RMI1, BRINP2, STAG1, ASAP1, PCGF6, TLCD3B, TMEM38B, ERLIN1, CFAP57, ACYP2, KIAA0586, PCDHGC5, HTR7, ZMAT4, KIAA0040, FAM120AOS, DNAJB5, LRRC36, MACF1, ESRRA, BORCS8-MEF2B, DNAJC15, C12orf76, LEPR, TRPC4, FGFR1, CENPL, HEXIM1, INTS1, H1-10, TRMT9B, RALBP1, PGM3, TP53BP1, RUNDC1, KCTD19, ITGB5, REN, GSX2, KCNIP2, EPCAM, CBLB, ARNT, SDCCAG8, MMP16, EPSTI1, SIPA1L1, SNX11, ARID5B, DNAJC27, MYL10, GALNT9, TOB2, PER3, FAM222A, RAB3IP, ATP6V0A2, KCND3, RRP7A, CD46, RTN1, PLCH2, GPRC5B, HAUS4, PDGFRL, SFN, BCL7A, FBXW10, SLC32A1, MEF2C, GALT, SERPING1, ZNF385B, GOT2, KDM7A, EED, NMB, OGA, MAPDA, RPL23, CACNB2, NOLC1, GABBR2, ARTN, ST14, CSNK1A1L, NPAS3, DST, EHBP1, GNAS, TASOR, TBX6, SUGP1, TMPPE, TEF, VIPAS39, PEX10, TM6SF2, CTDP1, FBXL20, NPEPPS, PCYOX1L, CYP17A1, EBAG9, NPHP3, MRPL58, TCAIM, NDRG4, DIP2C, FMN2, MVK, ATPAF2, CATSPERZ, ZNF705G, AGBL5, AP3B1, MTERF2, ABHD5, DCC, CHMP6, ADSL, AVL9, SEMA6C, SFMBT1, WBP1L, CELF2, RFT1, KCNAB3, SFXN2, BDP1, CADPS, AGRP, ZBTB14, PPP1R3B, DGKZ, ADCY3, SYNGR1, TMEM17, FAM168A, HIC1, BCL11A, GIT2, DPYSL2, TENM2, PAQR9, TCP11L2, TRAF1, CR1, GSTO1, SMG6, TAB1, VPS33A, BABAM2, ATP2A2, TLDC2, CFAP74, GSTK1, PPP1R13B, FBXO16, OSBP2, MTG2, NFX1, KLC1, SLC22A11, NAT8, SPATS2L, PRKCZ, ATF1, CEP15, SH3RF3, EIF4G3, MSL2, MAPK1, PPIA, TFDP1, CYGB, IFT81, PCGF5, GLTP, DCLK3, ALDH7A1, R3HDM2, HPSE2, MUSTN1, LGALS3BP, MAZ, MLXIP, IP6K1, PDE6B, ATF7, C16orf96, CARMIL2, HARBI1, TSHZ3, L3MBTL3, CDH7, CHST2, GRAMD2B, DENND2A, PDE1A, HNRNPK, MUC6, PSMB10, ZEB2, ING5, CACNA1S, TECPR2, NKAIN1, KCNC1, TVP23B, RBKS, VSTM2B, MOV10, PEX16, IVD, NDST3, SLC35G2, RERE, MAU2, UTS2B, VILL, MAP3K11, SLC35F1, AFF3, HSD17B6, CCDC59, HCN1, TCF4, ARL17A, PRMT7, CDC25B, PCDHA7, PDIA6, B3GALNT1, CISD2, ELAPOR2, KCNS1, LRRC59, ABHD1, NFATC3, ACVR2B, SLC6A1, PIK3C2B, CDIP1, FAM184B, MAPRE3, FBXO41, VPS45, MMAB, SOWAHC, CEP170, FANCD2, CPT2, RBPJ, PARP6, THRB, LMAN1L, GPR137C, TTLL1, TXNL4A, TOM1L2, BAD, SRPK2, STIP1, DAZL, PCDHA4, NRXN2, SLC35F6, VAC14, SAMD3, KLHL32, CTSC, FXR1, CNOT4, SNAP25, ARAP3, KSR2, FAHD2B, CITED2, UBE2N, EIF5, PLEKHO1, PIGG, CNNM2, ANK3, PPRC1, PLPP5, GTF2A1, LARP4, NOTO, SEPTIN10, DLX1, CCDC3, RAB6A, PCMTD1, DSCAML1, OGFOD2, NAGA, PPARG, RPAP1, KLHL20, NOMO1, GFRA2, SLC29A4, MRTFA, KIF17, ACSM3, SRPRB, OPRD1, USP42, EDEM2, DNMT3B, IFT172, MOV10L1, RAF1, ERBB4, DDHD2, MAGI2, ZFHX3, ABCB9, MSR1, INPP4B, ZDHHC2, TRAK1, C11orf24, PSMD9, KDM4A, SND1, DIP2B, MAP7D1, PAPOLG, CRTAM, IL20RB, GPM6A, LDB1, DBF4, MIPEP, NSD3, PIK3C2A, HEYL, G3BP1, ANAPC16, SYT16, PCSK6, NUP210, AKAP6, CDC25C, PPP1R16B, C19orf33, DPY19L1, PCDHGC4, KLHL21, KDM4C, LPIN2, CYTH3, SLC38A2, SAV1, NEK1, SNTB2, CGB2, NPEPL1, TSPAN8, PCDHA1, SIPA1L3, TARS2, CLEC18B, BTBD7, SLC49A3, RIMS3, CAPN2, ORC5, MAP4K3, PXDNL, ATOSA, GOSR1, USP31, CES4A, AMBRA1, ATP6V0B, MAD1L1, CTIF, SHB, PLCB3, AMOTL2, SLTM, ANKRD44, CCDC171, TMTC1, TRPC4AP, ARID1A, WAPL, ITSN1, ZBTB49, CSK, MCM9, ZNF493, PCDHAC2, OTOG, MATN4, LRP4, PPP2R3A, MAPT, FPGS, GPD1, ALG10B, RAD51C, ITPKB, TTC5, PMF1, SPOCK1, FAM110B, AASDHPPT, THAP3, FGF18, HECW2, NRCAM, RPL37A, TYW5, CYRIB, UFM1, CRY2, CCDC190, NUS1, NCK1, COA8, DCP1B, CUEDC2, FES, NFAM1, KCNQ3, CHMP4B, NFIL3, SPTLC1, XBP1, GRAP2, RAD54L2, GATAD2B, PPM1E, ATP6V1G3, TBC1D13, DISC1, STAB1, TAMM41, GAS7, PCCB, SORBS3, LRATD1, PGAP1, ASTN1, RNF213, EGR2, SP9, SLC4A4, PCDHGC3, YPEL2, URB2, TP53BP2, PCLO, SPPL3, NUDCD3, SLC8A1, DCAKD, TMEM200C, MDH1B, PSMD6, SLC39A3, SHANK3, ADAMTSL4, TCF20, CUX2, PBRM1, ST3GAL3, BACH2, BNIPL, MED28, GAL3ST3, PCDHA9, FAM221A, ANKS6, CSDC2, ZNF804A, YPEL3, SH2D5, EXT1, STARD3, PHETA2, DSTYK, ATP6V0D1, CDC42BPA, KCTD13, ACTR1A, ENTREP1, EPM2AIP1, CRHR1, SNRPE, KCTD10, GNA13, ZSCAN29, AGO4, MAPK10, LRP8, DNER, DEPDC1, NEFH, EEA1, TBC1D28, ARL3, SDK1, PTPRC, RFWD3, YKT6, SLC7A6OS, HADHB, FCGR1A, GSDMA, PIGV, RAB11FIP5, QTMAN, SETD3, PHF2, SGCG, TTC17, PTCRA, NRXN3, PLEKHO2, RBM28, RFLNA, PCDHAC1, KCNJ9, PACSIN3, PRPSAP2, MTUS2, SNX19, HEG1, UNC119B, SCML4, DAAM1, BMERB1, HAPLN4, ENAH, PTK2B, PIGZ, ENDOG, SPDYE1, RAPGEF4, NRP1, RNF215, CDC123, CCDC122, AS3MT, RAB10, PRKCB, RABGAP1L, CLIP1, CKAP5, PPM1F, TNNC1, CNOT1, GSDME, MYO18A, NOD2, ATP5MC1, PITPNM2, VPS37B, GLB1L2, ARHGAP40, LSM5, DLGAP1, GALNT14, PANK1, CAMK2B, SYT1, HIC2, EMB, EFHD1, CACNA1C, MEP1B, MOB4, TRAF3IP2, PPP1CC, SURF6, GRIA1, SUFU, DLX2, ZC2HC1C, NCAPH, STAC3, FURIN, CAND2, RGS7BP

Column: 41467_2021_24243_MOESM9_ESM.xlsx-SCZ_and_BD_risk_genes-Unnamed_2
Caption: H-MAGMA maps by integrating Glu- and GABA-enhancers with NeuN+ Hi–C data, respectively (“Methods”), obtaining **7**  Supplementary Data 7
Genes (143): KLC2, GATAD2A, ZBTB45, DDN, CSF3, FANCA, MZF1, BNC1, CRACDL, CWC22, CAPN3, PPIL2, ZNF276, UNC50, KIAA1143, FRMD8, IFT81, SLC10A4, TBC1D21, GRIA1, TTBK2, BBS1, ZNF264, CMYA5, IRS2, MRTFA, TWSG1, CELF3, GSDMA, ADCY2, MACROD2, ZNF778, ZNF814, STK4, STARD9, PHOSPHO2, TMEM151A, MATN4, SYNE1, SNTB2, TWF2, KLHL23, CFAP210, SLC39A14, LRRFIP2, SF3B2, BCO2, KCNS1, MAP2, PTH2R, GAPDH, SKP1, PACSIN2, PARD6A, MYO18A, RIN1, PACS1, OSBPL9, RPGRIP1L, SERPINI1, TSPYL5, BRMS1, CHMP2A, BBX, CTNNA1, AHCY, NISCH, KCNN3, CTSK, UBE2E3, LRRC57, SLC35C1, PRXL2B, TERF2, ADGRV1, MGAT4A, CD47, NPTX1, GLB1L2, WFDC5, NFAT5, GIGYF2, SNORC, BABAM2, CACNA1I, SPINDOC, ABHD14A-ACY1, SNAPIN, PDE4D, SLPI, CSRNP3, RBKS, GMIP, STXBP4, NIP7, ZNF584, CPEB2, PDF, CTCF, ATP2B2, COG8, ITCH, NCAN, GARIN6, SRPK2, CCS, SPATS2L, B3GAT1, FADS2, DPM1, GRIN2A, NGEF, NDUFA13, HYDIN, SPATA31H1, ZNF696, PPP4R2, NCOA6, ANKS1B, DOCK2, TKT, SLC32A1, ZC3H3, NSD3, PCNT, KIF15, HOMER1, YJEFN3, ADAMTSL3, PTPRU, MARK2, MUC1, SFXN5, GIT1, THRA, BRINP1, ACD, SACK1F, ERCC6, CATSPER1, RPS6KA2, CYCS, SUMO2

Column: 41467_2021_24243_MOESM9_ESM.xlsx-SCZ_and_BD_risk_genes-Unnamed_3
Caption: H-MAGMA maps by integrating Glu- and GABA-enhancers with NeuN+ Hi–C data, respectively (“Methods”), obtaining **7**  Supplementary Data 7
Genes (100): DCLK3, STARD9, MUSTN1, LYSMD4, TXNDC9, VAC14, SNTB2, SETD3, NDST3, EXTL1, SLC4A10, TIGD5, PPP1R1B, DIP2A, HDAC5, DDHD2, PPRC1, KIFC3, COL6A2, HAPLN4, NMB, RPRD2, INSYN1, PRPSAP2, TRPC3, REV1, HCN1, PSMB10, EOGT, TTBK2, GAL3ST3, RPS6KA2, PLPP5, TACC1, EPM2AIP1, HIC2, KIF24, SPATS2L, THSD7A, ZNF501, NPAS3, PCBD2, TRPC4AP, ABCC3, NOLC1, UNC13A, GABRA4, MAPK1, BABAM2, STAB1, PPP1R13B, SUFU, KCNS1, FAF1, NSD3, AS3MT, SHANK2, GABRA2, MXI1, TRANK1, ABHD15, TNNC1, KCTD9, BBX, PLEKHO1, LSM12, PBRM1, RBKS, YBEY, MTSS2, CUEDC2, PACS1, MAPK10, FCGR1A, C21orf58, AHCY, GSDME, DNAAF11, PFKFB4, ADAMTSL4, TP53I13, CDCA2, MGAT4A, KCTD13, EPN3, MYH15, EDEM2, TTLL1, FYN, ADSL, MATN4, LARS1, VPS45, ASB16, GOLGA6A, FAM110B, ACTR2, SF3B1, SLC35C1, BMAL1

Column: 41467_2021_24243_MOESM4_ESM.xlsx-genes_assigned_to_FIREs-Unnamed_0
Caption: statistical cutoff to define differential FIREs on the basis of FIRE scores (“Methods”), detecting **2**  Supplementary Data 2
Genes (37): CHL1, FRY, MAP2, MTUS2, NUDCD3, FOCAD, GABBR2, KCNC1, AMPH, CHRM3, FGF14, RASAL2, FRMD4A, SYT1, RGS4, SH3GL2, CADPS, KIAA1549L, GAS7, PHACTR1, DCLK1, STRBP, CACNA2D3, ITPR1, SLC6A7, MICAL2, WDR64, EHMT1, ANKS1B, PRMT8, KALRN, SYN2, RCVRN, MSRA, ATP2B2, RGS7, TMEM71

Column: 41467_2021_24243_MOESM4_ESM.xlsx-genes_assigned_to_FIREs-Genes_assigned_to_common_FIREs_differential_FIREs_and_super-FIREs
Caption: statistical cutoff to define differential FIREs on the basis of FIRE scores (“Methods”), detecting **2**  Supplementary Data 2
Genes (52): PIP4K2A, PLCL1, ARID1A, ENOX1, OLIG2, CHD7, CLMN, KIF6, MITF, DOCK10, DTHD1, NFIA, FCHSD2, ALCAM, PTN, PPP1R36, LPAR1, OLIG1, HTRA1, QKI, SH3BP4, KNOP1, SRRM1, SAP30BP, HSPA2, NCKAP5, ZBTB20, DGKI, SGK1, ASB4, AOPEP, SOX2, IQCK, WDR20, FGFR2, DICER1, RECQL5, PACRG, EGLN3, ZFHX4, SEMA6A, ERBIN, ENPP2, ERLN, RNF220, MVB12B, RCN2, ELMO1, PHLPP1, SEPTIN7, PLAAT2, ZNF608

Column: 41467_2021_24243_MOESM4_ESM.xlsx-genes_assigned_to_FIREs-Unnamed_2
Caption: statistical cutoff to define differential FIREs on the basis of FIRE scores (“Methods”), detecting **2**  Supplementary Data 2
Genes (400): SUMF1, TMEM8B, CACNA1E, ARL6IP4, PITPNM2, SV2B, GLP2R, ZFPM2, MAGI2, LDB2, NTM, NLK, HMGB4, ELAPOR1, NEDD4L, HIVEP2, CMYA5, GPM6A, PLEKHA6, JMJD1C, NTRK2, CACNG3, NCDN, TNIK, BRINP2, KISS1, IFNK, CTNND2, PHF20L1, LYSMD2, SNAP25, KALRN, SOBP, ATXN1, ASTN1, PSRC1, GSDME, TPM2, STXBP5L, CMKLR1, OSBPL3, CFAP68, RBFOX2, THRB, HECW2, SIRT5, SAMD13, WSCD2, BBX, GALNT2, GARNL3, GLS, LIMCH1, SIT1, FAP, GNAO1, MAP7, TMOD3, INKA2, TMEM81, TMEM178B, TRUB1, CELSR2, CTNNA2, NDUFB4, SPG7, MYBPHL, NFIB, ABLIM1, SIK2, TTLL11, ELMO1, CTHRC1, DGKI, PTK2, TFAP2E, FGF14, PDE8B, PPM1H, DENND1A, MSMP, BMP8A, PAM, SPAG1, MAB21L1, VILL, JAZF1, SPMIP2, PLCB1, GCG, DST, LRRTM2, DPYS, PSMD6, MAST4, TMEM71, METTL24, NELL2, RAP1A, NRG2, PPP1R15B, PPARG, DGKG, GOLT1A, TENM2, KCNA3, MACF1, KCNA2, ITGBL1, ARSI, MYOG, CTNNA1, DIP2C, GALNT18, MAPK6, FXYD2, RGS7, MKLN1, RANBP9, MRTFB, CIMIP6, ROCK2, SEC16B, EML6, SREBF1, ETV6, GABRB3, C1orf94, NECAB1, NRCAM, SLC8A1, CELF2, MACIR, IGF1R, GBA2, PPP2R1B, SCN8A, CTDSPL, APAF1, BTBD10, ETV5, ANK3, ANKRD11, DNAAF11, ANGPTL2, OPCML, GRIN2A, CD72, DHRS7C, GTF2E1, TRERF1, SH3GL2, RNF19A, TLN1, SORT1, BAALC, NRXN3, AFF3, CHRM3, FGF1, FAM13B, CAMK2A, SYT1, TCF4, NOL7, PRDM2, NCALD, PPM1L, MAPRE2, HECW1, CYB5R5, PPP2R2B, KCNC1, SMARCAL1, PRKCB, CACNA2D1, ROPN1, ASTN2, ASAP1, SMIM2, RERE, CSRNP3, NAB1, ARHGEF39, RAPGEF5, PDE1A, PKNOX2, NIN, HINT2, CHN1, MRPL37, PRICKLE2, CNTN2, STXBP5, TNRC6B, NEMP2, GPR21, PELI1, GFOD1, SPAG8, SERGEF, MFSD6, PIK3C2B, TMEM64, TRIO, CD47, ADSL, RGP1, MEF2C, WDR64, CHIT1, KIAA0319L, RGS6, PHACTR1, ATP2B2, MYO5C, GAS7, FAM221B, MYOT, ZNF366, GABBR2, SYT16, CCDC14, SMYD3, MYBPH, LYRM9, PCDH12, SDCCAG8, ARHGAP26, CHSY3, CSMD1, ST7, NBEA, BMAL1, SORBS2, RFX3, LRRC4, AMFR, OGFOD2, TANC2, CLSPN, DNASE2B, MAP1B, TMEM178A, DAB2IP, LEO1, ZNF706, CAMK4, SORL1, KCNJ3, PSMA5, RALGPS1, OLFM3, MYO5A, FZD6, SORBS1, ZNF704, NUAK1, RABGAP1, DRC3, DLG2, TOM1L2, XKR6, ABHD12B, FHIP2A, ANKEF1, CHI3L1, CHRNA1, CHML, MRPS27, TIMP4, AK5, MRTFA, NPR2, CD74, CDC40, RAPGEF4, SSBP3, SND1, FXYD6, TJP1, VWA5B1, MED27, EIF4G3, FGF12, ATL1, HGD, RPS14, MSANTD1, AUTS2, PRKACB, UNC80, KCNIP4, TTC7B, GPR158, PPFIA4, RIMS2, CACNA2D3, SIL1, TMOD2, RNF14, RTN4, DGKB, ENOX1, RBBP5, MYCBP2, SIPA1L1, ZNF397, HIVEP3, ANK2, RIMBP2, FOCAD, CSGALNACT1, DCLK1, CACNA1D, AMPH, DCSTAMP, OPN3, KCND3, SERP2, NAV2, ANKS1B, MAP2, PCDH1, KCNQ3, TAX1BP1, PDE4D, RCVRN, ALG9, HMHB1, PRMT8, WASF1, ZSCAN30, LRRN2, CCDC107, FDXACB1, PRKCE, CSNK2A3, REEP3, PHACTR3, DELE1, ADGRB3, FOXO3, RASAL2, FMN2, DSCAML1, MICAL3, ITPR1, AKT3, MYT1L, OXR1, MICAL2, MOB3B, ATRNL1, PSMB2, MSRA, CA9, DKK3, KIAA1549L, SLC6A7, NCAM1, IGIP, PKD2L2, PURA, HTT, SLIT1, C1orf216, LARGE1, FMNL2, DPP4, TCOF1, DDX20, GNPDA1, SPATS2L, TNR, CNTN1, RAPGEF2, ZBTB16, CYSTM1, PDSS2, ABCB9, ROBO2, KCNQ5, MLLT3, STRBP, LSAMP, CSMD2, SGSM3, NFASC, KCNMA1, DLGAP1, STAT1, RBFOX1, ADORA1, SAV1, GRIN2B, SPTBN1, RABL3, DAAM1, CREB3

Column: 41467_2021_24243_MOESM4_ESM.xlsx-genes_assigned_to_FIREs-Unnamed_3
Caption: statistical cutoff to define differential FIREs on the basis of FIRE scores (“Methods”), detecting **2**  Supplementary Data 2
Genes (334): NEMP2, QKI, ARMS2, ROBO1, NTRK2, PHF12, TOP1, ACYP1, ZSCAN30, PPP2R2B, RAPGEF5, DENND1A, PPP2R1B, ZHX3, PSD2, TMEM81, LPAR1, RGL1, FAM13B, SOX2, CTNNA1, ST18, PELI1, SAV1, ADSL, WFIKKN2, BHLHE41, SLAIN1, TCF12, KCNJ16, SSH2, ZNF608, JDP2, KNOP1, DICER1, MXI1, AGO2, TRAF3IP2, IFIT5, LIPA, OLIG2, PHYHIPL, PSMG4, DLST, TTC28, PIPOX, GARNL3, AKAP6, PDE4B, DOCK10, ADGRL3, MBNL1, LEPROT, PTPRK, TTLL7, KCNJ2, DRC3, TCF4, SYCP2, NEO1, FUT8, IFIT1, PTPRD, DNAJC6, MITF, DGKI, RASSF8, SEMA6A, MAML2, RAI1, SHISA4, DNASE2B, PIGV, MAGI2, GOLT1A, DIP2B, CSMD2, NAB1, SPOCK3, TRIL, FAM13C, SIK3, KLF7, GIT1, DSCAML1, FDXACB1, NAV1, CGNL1, NTNG2, SYNE3, BLID, SLC22A23, TNRC6B, SLC2A8, BORCS5, PACRG, SEZ6, ARMC2, NTM, NFIA, ABHD15, CADM1, PRKCA, KIF6, TUBB2B, KISS1, TAOK1, HMGB4, CFAP68, ANKRD13B, ZBTB20, DOCK4, DST, PIP4K2A, KIF1B, FAM89A, SAMD13, LEPR, SIL1, ATXN1, PROCA1, ELMO1, FMNL2, NCAM1, ANKRD40CL, SNX9, MUSK, NLK, UNC5C, SYNJ2, RPS6KL1, MAPRE2, EFCAB5, CHD7, GRM3, CLMN, ARV1, KLHDC8A, PTN, ARID1A, SERTAD2, MED27, GNAO1, SSPN, CAPN9, CIMIP6, APBB2, MED13L, MACF1, RPL23A, TMC8, FCHSD2, SPOCK1, DTHD1, PRKACB, IFIT1B, NEK8, FOS, MOB3B, SREBF1, TRAF4, CDH26, FAM222B, ZSWIM6, BTBD16, HNRNPA0, FGFR2, VPS35L, TMCC2, CLHC1, FAM217B, CACNA2D1, MFSD6, ADD3, AFTPH, NUAK2, TMTC2, PLEKHA6, FLOT2, SIK2, PLEKHA1, TRPS1, ALCAM, TJP1, FOXO3, CH25H, ZDHHC18, PHACTR3, CCSAP, ERAL1, RHOBTB1, UBE4B, LYRM9, QTMAN, DMAP1, IGIP, DTNA, TTC13, TK1, DHRS13, TRMT11, SPAG9, PKD2L2, SGK1, RAB34, BOLL, SLC44A1, DSTYK, IFIT3, MAP7, RNF220, ZEB2, NRG2, SLCO3A1, TMC6, ZC2HC1C, VPS45, CREB5, ANGPTL2, ABHD12B, ATL1, NCOA7, RHOU, OTUD7B, PGF, MAP4K4, RAB4A, HINT3, C1orf198, PURA, AFMID, NPAS3, CORO6, PRPF40A, SYNGR2, MSI2, NFIB, PLCG1, MAP4K5, IPO9, C1orf94, EIF2B2, TTC7B, DLG2, DLG1, MLH3, DNM3, NEK9, CHRAC1, LIMCH1, RAD51B, ZNF280D, ZNF704, NRXN1, ZFHX4, FXYD6, SGSM3, MYOT, ARAP2, TNRC6C, DIP2C, PTK2, NFASC, IFIT2, HTRA1, FYN, RALGPS1, MRTFA, ZNF397, SCEL, LGALSL, TSEN15, PLXDC2, TSPYL6, TLCD1, NIN, TOM1L2, METTL13, FRMD5, CYSTM1, LRP6, MYO18A, CSRP1, DAAM2, DUSP16, EDIL3, AOPEP, SYN2, ZNF536, IFNK, TOB1, PROX2, SPRED1, PPP1R3D, TANC2, CNTN2, MANSC1, SPTBN1, ITPR2, GNAQ, CTNND2, PIK3C2B, ATPAF2, THEMIS, EML6, LRRTM2, AMFR, FXYD2, MKLN1, ENOX1, ALG9, GID4, RTN4, PPP1R15B, IL40, RBBP5, COLGALT2, TMED10, ERI3, ZNF277, PLCL1, OLIG1, RERE, ANK3, REV3L, LSAMP, IQCK, IGF1R, ANK2, TNIK, TP53I13, SGIP1, BMP8A, CDKL1

Column: 41467_2021_24243_MOESM8_ESM.xlsx-AD_risk_genes-AD_risk_genes
Caption: We next ran H-MAGMA4**6**  Supplementary Data 6
Genes (178): KAT8, PICALM, SETD1A, DAZAP1, APP, ALDH1A2, FCER1G, VSTM2L, KLHDC9, CR1, APH1B, SORL1, SCIMP, MS4A6A, PRL, INPP5D, ARHGAP45, POLR2M, AARS1, USP8, EIF4G3, CLU, RGS14, DOC2A, APOA2, MS4A3, VAC14, PTK2B, ERCC1, PSMC3, ECEL1, ZNF3, TREML1, HSD3B7, ANKRD66, ZNF652, SPRED1, INCA1, RSPH6A, USP6NL, TAS2R41, CAMTA2, PYCR2, ICA1L, PSMB6, GEMIN7, TMEM219, PVRIG, TLK2, TMEM259, ABCA7, SH2D5, RASGEF1B, APOE, LAMTOR4, CD55, BIN1, STX4, ERCC2, NYAP1, NUP88, TDRD6, TLN2, GPC2, ZKSCAN1, PIGR, ZNF646, SAMHD1, FAM209A, TREM2, SRA1, NOP58, MAMSTR, GALNT10, CARF, TAS2R60, ZNF629, VKORC1, TLCD3B, ZNF655, BCAM, CEACAM16, TOMM40, ZNF668, CCDC85B, EFHD1, EIF4EBP3, AP1AR, APOC4, PYCARD, CLASRP, KLC3, IL34, BICC1, CBLC, ZBED8L, MS4A4E, MS4A6E, ZNF764, ARPC1A, ZNF232, ZNF296, PRR14, ADAMTS4, AP4M1, DMWD, MARK4, TM4SF5, PPP1R13L, PRSS53, APOC2, AJUBA, RELB, SLTM, PPP1R37, ECSCR, QPCTL, TMEM106B, NDUFS3, ACE, RNF43, MVP, ZNF688, CHRNE, FIMP1, CLPTM1, DEDD, OR5A2, PILRA, ZNF841, TAOK2, APOC1, BCKDK, APBB3, PFKFB2, MED11, NECTIN2, RNF40, BCL3, CEACAM19, LGALS16, ABI3, USP6, CNN2, MYO1E, DYRK3, MAPKAPK2, ZNF394, GNGT2, EPHX2, GP1BA, ZKSCAN5, UBE2G1, YPEL3, CR1L, CTSW, TRIM35, ZNF843, TMEM63A, STAG3, SPNS3, CKM, AZGP1, BMPR2, PVR, CD33, KIF21B, FIBP, NBEAL1, NKPD1, MS4A2, GAL3ST4, KCNN4, SLC24A4, TRIM4, ZFP3, COPS6, RAB8B
